Paper: PMC7204891
Gene lists read by software from the paper's tables and supplementary files (Rummagene). Names were converted to human gene symbols, whatever the organism studied; row order is not kept.

Column: v1.xml-Table_2-Gene
Genes (8): ATM PALB2 CHEK2 FANCL FANCI ATR FANCG BRCA2
